Paper: PMC10546685
Gene lists read by software from the paper's tables and supplementary files (Rummagene). Names were converted to human gene symbols, whatever the organism studied; row order is not kept.

Column: 13058_2023_1718_MOESM1_ESM.docx-1-Unnamed_0
Caption: ESR**1**  Additional file 1. Supplementary Tables and Figures
Genes (18): AR PDGFRA MYC CDK6 CCNE1 EGFR FGFR1 CCND1 FGFR2 BRAF ERBB2 KIT PIK3CA CCND2 CDK4 RAF1 KRAS MET
